Paper: PMC13745522
Source: Rummagene, which extracts columns of genes from supplementary tables. Genes are given as human symbols even where the study used another organism, and not in the table's order.

Column: 41467_2026_78138_MOESM4_ESM.xlsx-Down_in_DKO-hgnc_symbol
Genes (509): ABO ACTL8 ADAMTS1 ADCK2 ADCYAP1R1 ADM5 AEN AFAP1L2 AHNAK2 AIF1L AK7 AKAP7 AKR7A3 AKR7L ALOX12B AMIGO2 ANKLE1 ANKRD18B ANP32B ANP32E APOBEC3A APOBEC3B ARHGAP19 ARHGAP28 ARHGAP44 ARL6IP1 ARPP21 ARRB2 ASF1B ASTN2 ATAD2 ATAD5 ATP23 AUNIP BARD1 BDH1 BEND4 BLM BORA BRCA1 BRCA2 BRI3BP BRIP1 C16orf46 C18orf54 C5orf34 C9orf40 CABLES1 CACNG4 CALHM2 CALN1 CBX5 CCDC15 CCDC150 CCDC18 CCDC181 CCDC77 CCNE2 CCSAP CD83 CDC25A CDC25B CDC45 CDC6 CDC7 CDCA4 CDCA7 CDK1 CDK5RAP2 CDO1 CELF2 CENPI CENPM CENPN CENPS CENPU CENPV CENPW CEP128 CEP152 CEP83 CETN3 CGN CHAF1A CHAF1B CHDH CHEK2 CHTF18 CIP2A CKAP2 CKAP5 CKS1B CKS2 CLMB CLSPN CMSS1 CNTRL CPNE7 CRTAC1 CRYGD CSE1L CSPG5 CTH CYFIP2 CYP27B1 DARS2 DBF4 DCAF12L2 DCLRE1A DCP2 DDIAS DDN DDX11 DEK DERL3 DFFB DGAT2 DHFR DHX37 DISP1 DKC1 DNA2 DOC2A DPH6 DSN1 DTL DTX4 DTYMK DUT E2F1 EIF4EBP1 ENOSF1 ENPP1 ENPP4 EPB41 EPOP ERBB3 ERCC6L ERI2 ESYT3 EXO1 EXOSC10 EXOSC5 FAAH FAAP24 FAM111A FAM111B FAM216A FAM222A FAM81A FANCA FANCB FANCG FARSB FBL FEN1 FGD3 FIRRM FKBP4 FLT4 FNDC10 FRMD5 G0S2 G2E3 GABRA5 GABRQ GEN1 GFPT2 GGH GINS1 GINS2 GINS3 GLB1L2 GLP1R GLRB GLYATL2 GMNN GNAL GNG4 GPR37L1 GRB14 GRIK3 GRK3 GRPEL2 H1-10 H2AC17 H2AX H2AZ1 H2BC26 H3C12 HAPLN3 HAUS4 HFM1 HIBADH HIRIP3 HK2 HLF HMGA1 HMGB3 HMGN2 HNRNPA1 HNRNPA1L2 HNRNPA2B1 HNRNPD HOXD1 HPDL HSD17B6 HSPA12A HTR2A IL17RB ISOC1 ITGB3BP KBTBD11 KCNA5 KCNC1 KCNC4 KCND3 KCNIP1 KCNIP4 KCNK5 KCNMA1 KCNS3 KCTD16 KHK KICS2 KIF20B KIF21A KIF24 KLF15 KLHL23 KLHL31 KLK14 KNSTRN LBR LCMT2 LEAP2 LHFPL3 LIG1 LIMD1 LIN9 LIPE LIPI LIPJ LIPT2 LPAR4 LPIN3 LRRC1 LRRK2 LRRN1 LSM5 LYSMD2 MACIR MAD2L2 MAK16 MARS2 MASTL MATK MCM10 MCM2 MCM3 MCM4 MCM8 MCOLN2 MELK MESP1 MGME1 MIS18A MIS18BP1 MLXIP MMACHC MND1 MPHOSPH9 MPV17L MTCL2 MTFR2 MTHFD1 MYBL1 MYBL2 MYC MYLK2 MZT1 N4BP3 NALCN NASP NAV3 NCAPD3 NCAPG2 NDC1 NDP NEBL NEFL NEIL3 NEMP1 NET1 NETO1 NEXMIF NFYB NLGN1 NOP58 NOTUM NOXO1 NPM1 NRGN NSD2 NTPCR NTRK2 NTSR1 NUCKS1 NUDT1 NUDT10 NUTM2F ODF2 OGFRL1 ORC1 ORC6 OXCT2 P2RX5 PA2G4 PABIR2 PABPC5 PAICS PARD6A PARD6B PC PCLAF PCNA PDSS1 PDZRN4 PFAS PGAM5 PHF10 PHIP PIGA PKMYT1 PKP2 PLK4 PM20D2 PNP POC1A POLA1 POLA2 POLD1 POLE POLE2 POLQ POLR3G POU2F2 PPARGC1B PPM1E PRICKLE1 PRKCE PSAT1 PSD4 PSIP1 PTMA PTPN2 PUS1 RAB11FIP1 RAB39A RAD18 RAD21 RAD51 RAD51AP1 RAD51C RAD54B RAD54L RALGPS2 RAP1GAP RBBP8 RBL1 RBM15 RCC1 RCC2 RECQL4 REEP4 REPIN1 REXO5 RFC3 RFC4 RFC5 RFWD3 RIBC2 RIMKLA RIMS4 RIPPLY2 RMI1 RMI2 RMP24 RNASEH2A RNASEH2B RNF125 RNF138 RNFT2 RPA3 RPS6KA5 RRM1 RRM2 RRP9 RUNDC3B SAPCD2 SASS6 SCML1 SCML2 SEH1L SEMA3G SEMA4D SET SFMBT1 SFPQ SFXN2 SGPP2 SH2D5 SH3GL3 SHCBP1 SHISAL2B SHMT2 SKA2 SKIDA1 SLC19A2 SLC35D3 SLC35F3 SLC6A15 SLC7A3 SLCO4A1 SLITRK5 SMAD9 SMC2 SMC4 SMKR1 SNRPA1 SNRPB SNRPD1 SORD SPATA17 SPDL1 STK33 SUV39H1 SYN2 SYT6 TACC3 TAF4B TAX1BP1 TBC1D31 TCIM TCOF1 TCP10L TEDC2 TFAP4 TFR2 THAP10 TIMELESS TIPIN TLDC2 TMCC3 TMED8 TMEM86B TMEM97 TMOD2 TMPO TOE1 TONSL TOP1MT TRAP1 TRIM59 TRIP13 TSLIG3B TSPAN33 TTF2 TTYH1 TUB TUBA1B TUBB4B TYMS U2AF1 UGT8 UHRF1 UNC5A USP1 USP13 VRK1 VSIG2 VWA2 WDHD1 WDR54 WDR62 WDR76 WNT5B WSCD1 XKR5 XRCC2 ZBTB8B ZEB2 ZGRF1 ZNF276 ZNF296 ZNF365 ZNF367 ZNF397 ZNF483 ZNF519 ZNF587B ZNF620 ZNF695 ZNF732 ZNF850 ZNF90 ZWILCH ZWINT ZYG11A

Column: 41467_2026_78138_MOESM4_ESM.xlsx-Up_in_DKO-hgnc_symbol
Genes (739): A4GALT AAMDC ABCC4 ABCC6 ABCD1 ABR ABTB1 ACP2 ACSL5 ACSM1 ACTN1 ACTN4 ACVR1 ACVR1C ADAM9 ADAMTS10 ADARB1 ADCY9 ADRA1D AHNAK AKNA ALDH3A1 ALDH3B1 ALG12 ALS2CL AMDHD2 AMT ANK1 ANKRD1 ANKRD24 ANKRD36C ANO10 ANO8 ANXA2 ANXA4 AP5Z1 APOL3 ARF4 ARHGAP18 ARHGAP23 ARHGAP26 ARHGAP27 ARHGDIB ARHGEF17 ARHGEF6 ARID5A ARL4C ARL4D ARL6IP5 ARMCX1 ARPC1B ASB2 ASMTL ATP6V0E1 ATP6V1E1 ATP8B1 ATXN1 AVPI1 B4GALT1 BAG3 BAMBI BCAM BCL3 BFSP1 BIRC2 BIRC3 BMP1 BMPR2 BORCS8 BRI3 BST2 C11orf68 C1QTNF2 C1orf198 C5AR2 C8orf58 CACNA2D4 CACNB1 CALCOCO1 CALHM5 CARD14 CARD16 CASP7 CASQ1 CASTOR1 CAVIN1 CBFA2T3 CCDC141 CCDC157 CCDC9B CCL2 CCN1 CCPG1 CD151 CD164 CD180 CD24 CD4 CD68 CD82 CD99 CDC42EP1 CDH24 CEACAM19 CELF3 CELF6 CERCAM CFAP90 CILP2 CLDN5 CLDN7 CLIC1 CLIP2 CLIP3 CLSTN3 CLU CNN2 CNN3 CNTN2 CNTN3 CNTNAP5 COL1A1 COL26A1 COL4A1 COL4A2 COLQ COQ10B CORO6 CPA4 CPAMD8 CPEB2 CPPED1 CRIM1 CRIP2 CRLF1 CRYAB CRYBG1 CSDC2 CSPG4 CST6 CTNNA1 CTNND1 CTSB CTSS CUL7 CYP27A1 CYP2E1 CYS1 DAPK2 DAPK3 DCAF5 DDAH2 DDR2 DENND3 DGKQ DHRS3 DKKL1 DLX1 DLX2 DNAJC22 DNASE2 DOK7 DPF3 DSEL DSTN DUSP1 DUSP10 DUSP14 DUSP5 EDN3 EFEMP2 EFNA1 EGFR EMILIN1 EMP2 ENAH ENG ENTPD7 EOGT EPHA2 EPS8L1 ERAP2 ERG ETV4 EVA1B EXOC3L2 EXT2 F10 FAM177A1 FAXDC2 FBLIM1 FBLN5 FBN1 FBXO36 FGD5 FGFR2 FHL1 FHL2 FLNA FLOT1 FMNL3 FMO4 FNDC3B FOLR1 FOSL2 FRMD8 FTL FUOM FXYD7 FZD1 G6PD GABARAPL1 GADD45A GADD45B GALNT10 GALNT11 GALNT3 GBA1 GBE1 GBP1 GBP3 GDF5 GDPD2 GGN GHR GINM1 GIPC3 GLIPR1 GLIPR2 GLRX GLS GMFG GNA14 GNAI1 GNS GPR179 GPR68 GPRC5B GPT GPX3 GPX8 GRN GSTM2 GUCY1A1 HBEGF HCFC1R1 HCLS1 HEBP2 HEPH HERC4 HES1 HIF3A HLA-A HMGA2 HNMT HOMER3 HPS1 HRH2 HS1BP3 HS3ST3B1 HSPG2 IFITM2 IFITM3 IGF2R IGFBP4 IGFBP6 IGFN1 IL11 IL15RA IL17RC IL27RA IL31RA IL32 IL34 IL4I1 IL6ST ILK INHBA INPP5A INSIG2 IQCN IRF2BPL ITGA3 ITGAV ITIH3 ITM2B IZUMO4 JDP2 JUN JUNB JUP KALRN KANK2 KCNF1 KCNK13 KCNMB1 KCNMB2 KCTD10 KCTD21 KIAA1217 KIAA1614 KIF16B KIF5A KIFAP3 KIRREL1 KRT8 KRT80 L3HYPDH LAMB3 LAMP1 LAMP2 LASP1 LAYN LBX2 LEPROT LGALS1 LHX1 LIF LIMK1 LIMK2 LIN7B LMBRD1 LMCD1 LMF2 LMNA LMO2 LMO7 LOX LOXL3 LPAR1 LPL LPP LRP12 LRP5 LRRC17 LRRC66 LRRFIP1 LSMEM2 LTBP2 LTBP3 LY6G5C LYN LYPD1 LZTR1 LZTS3 MAF MAFF MAGIX MAGT1 MAMLD1 MAN2B2 MAP3K6 MAP3K7CL MAST1 MB MCAM MCTP1 MDGA1 MDK MERTK METTL27 MFAP4 MICALL2 MIEF2 MMP14 MMP19 MMRN2 MOB3C MOV10 MRAS MSRB3 MT2A MTMR11 MVP MX2 MYADM MYBPC1 MYH9 MYL12A MYL6 MYLK MYO18A MYO1C MYO1D MYO1F MYOF MYOM1 NAGA NAGK NAT1 NATD1 NCK1 NCK2 NECAP2 NECTIN2 NEDD4L NEK10 NEU1 NEUROD2 NEXN NFE2L1 NFKB2 NHSL3 NIPSNAP3A NLRC5 NLRP1 NRSN1 NSG2 NT5E NUAK1 NUDT14 NUMBL NWD2 OLFML2B OLFML3 OST4 OSTM1 OTX1 P2RX4 P4HA1 P4HA2 P4HA3 PALLD PALM2AKAP2 PARP10 PARP14 PARP4 PARP9 PCBP3 PCDHA8 PCDHB10 PCDHB12 PCDHB13 PCDHB3 PCDHB4 PCDHB5 PCDHB7 PCDHB8 PCDHB9 PCDHGB1 PCDHGC5 PCYOX1 PDE4DIP PDGFA PDGFC PDIA5 PDK2 PDLIM7 PDZD2 PGAP6 PGGHG PHLDA2 PIAS3 PINK1 PIP5KL1 PIPOX PLA2G15 PLA2G5 PLAAT4 PLAU PLBD2 PLD1 PLEKHG2 PLEKHG4B PLEKHM1 PLIN3 PLOD1 PLS3 PLXNA3 PLXNB2 PNPLA3 POFUT2 POLR2L PORCN PPP1R18 PPP2R5B PRDM8 PRICKLE2 PRKD2 PROCR PROS1 PRRG1 PRX PSAP PTGES3L PTGR1 PTPN14 PTPN6 PTPRS PVR PXDC1 PXDN PXN PYROXD2 QPRT RAB15 RAB9A RABAC1 RANBP3L RAPGEF3 RAPH1 RBFOX3 RBM20 RBMS1 RCN3 RCSD1 RELB RFPL4A RFPL4AL1 RGS2 RHOC RHOJ RILPL2 RIMBP3C RIPOR3 RIT1 RNASE4 RND1 RNF13 RNF175 RPS6KA4 RRAGB RRAS RTL8C RTN1 RTN4RL1 S100A10 S100A4 SACK1G SAMD14 SARAF SAT1 SAV1 SCARF1 SCART1 SCRT1 SDC2 SDSL SEC24D SELENOW SEPTIN5 SERF2 SERINC1 SERPINA3 SERPINB6 SERTAD1 SERTAD3 SERTAD4 SEZ6L SFRP2 SH3BGRL3 SH3RF2 SHC1 SHC2 SHOX2 SHROOM2 SIDT2 SIPA1 SKAP2 SLC10A3 SLC16A13 SLC16A3 SLC16A6 SLC17A5 SLC17A7 SLC24A3 SLC25A16 SLC26A6 SLC2A12 SLC2A14 SLC2A3 SLC2A6 SLC38A12 SLC38A6 SLC39A13 SLC44A2 SLC5A10 SLC66A3 SLC67A1 SLC6A4 SLC8B1 SLC9D1 SLFN12 SMAD3 SMARCA1 SMIM18 SMIM32 SNN SNTA1 SNTG1 SNX9 SOCS1 SP100 SP7 SPACA6 SPARC SPATS2L SPOCD1 SPRED2 SPSB4 SPTBN4 SQSTM1 SRPK3 SRPX2 SSH3 SSTR2 ST3GAL1 STAT3 STBD1 STING1 STRA6 SULT1A1 SUMF1 SUSD5 SUSD6 SVIL SWAP70 SYDE1 SYN1 SYNC SYNE1 SYNGR2 SYNPO SYT5 TAGLN TANC1 TAPBP TAX1BP3 TBC1D2 TBC1D8B TCAF2 TCEAL6 TCF7L1 TCIRG1 TEAD2 TENM1 TENT5B TES TFAP2C TFPI TFPT TGFB1I1 TGFBR2 TGM2 THBS1 THBS3 THSD7B TIE1 TIMP1 TLCD1 TLR5 TLR6 TM4SF1 TM6SF2 TMBIM1 TMC8 TMEM100 TMEM106A TMEM130 TMEM151B TMEM178A TMEM200C TMEM234 TMEM242 TMEM35B TMEM45A TMEM87B TMTC1 TNC TNFAIP1 TNFRSF19 TNFRSF1A TNNC1 TNNI1 TOM1L2 TOR4A TP53I11 TP53I3 TPM1 TPM2 TPM4 TPRG1L TPST2 TRADD TRAF1 TRIL TRIM21 TRIM47 TRIM5 TRIM54 TRIM73 TRIOBP TRIP10 TRIP6 TSC22D3 TSPAN13 TSPAN15 TSPAN17 TTC9 TTLL3 TTYH3 TUBA4A UBTD1 UNC5B UPP1 USP18 UTS2R UXS1 VAMP5 VASP VAT1 VAV3 VCL VIM WBP1L WFS1 WLS WSB1 WTIP WWTR1 XIRP1 XKR7 XXYLT1 XYLT2 YPEL5 ZCCHC12 ZDHHC14 ZFP36 ZFYVE1 ZNF154 ZNF208 ZNF443 ZNF536 ZNF69 ZNF763 ZNF799 ZNF860 ZSWIM8 ZYX

Column: 41467_2026_78138_MOESM7_ESM.xlsx-Fig3a-Fig_3a
Genes (7): AURKB CDCA5 CRYAB FN1 S100A11 S100A16 SPARC

Column: 41467_2026_78138_MOESM7_ESM.xlsx-Fig4g-Fig_4g
Genes (7): ASCL1 BCAN MYCN MYT1 NOTCH1 OLIG1 OLIG2
